Paper: PMC7131892 (part 168 of 222)
Gene lists read by software from the paper's tables and supplementary files (Rummagene). Names were converted to human gene symbols, whatever the organism studied; row order is not kept.

Column: NIHMS1554664-supplement-Sup_DataSet_4.xlsx-GO_ALS_AB-Unnamed_74
Genes (84): ACVR1C, ADRA2C, BCL11A, CACNA2D1, CAMP, CCR1, CDH2, CENPC, CNN3, COL12A1, CPEB1, CUL2, DAB2, DEFA1, DLL4, DNAJB4, DRD3, ERCC6, EZH1, FBXO39, FICD, FYTTD1, GART, GCM2, GLYATL1, GPI, GPRC5B, GRAP2, HCN1, HJURP, HMGCS1, HTRA1, IFIH1, IGF1R, IL6R, INPP5B, KCNB1, KCNQ3, KIF23, LDLR, MBD3L1, METTL3, MGARP, MYB, N4BP2L2, NARS1, NME4, NR1D1, NSG1, NUPR2, OSBP2, OTOGL, PBLD, PDGFA, PGM5, PIK3C2G, PKD2, POU2F3, PRKAA1, PRKD2, PTPN22, RAN, REC8, RMI1, RPL4, RPS6KB1, RWDD1, SART1, SCN7A, SFN, SLC30A3, SLCO2A1, SNCA, SNX9, TDRD3, TGFA, TRAK2, TRMT10A, TRPS1, TTYH3, UBE3D, UGT8, UQCRC2, WNT10B

Column: NIHMS1554664-supplement-Sup_DataSet_4.xlsx-GO_ALS_AB-Unnamed_75
Genes (83): AKT1, ANGPTL3, APOE, AQP1, ARFGEF2, BAIAP2, BIN1, BMP6, BOD1, C1QBP, CACTIN, CAMK2D, CCT3, CEP57, CHST11, CLDN17, CLP1, COL5A1, COL9A1, CRYBA1, CSF2RB, DAPK3, DRD1, EARS2, ELP2, EPCAM, FBH1, FBXO30, FBXO32, FOSB, FTCD, GAL3ST3, GAS1, GAS2L1, GLB1L3, GPHN, GRIN3B, HNRNPA2B1, IL33R, IRF3, KCNH7, KCNK5, KLRK1, LEP, LIPH, LRPAP1, LRRTM4, MAPKBP1, MUC12, MYBBP1A, NAF1, NKX3-1, NPEPPS, NUP85, PCSK9, PDE7A, PDIA2, PFKFB2, PLA2R1, PLAAT5, PLPP6, PPL, PRLR, PSMC3, PTH1R, RASSF2, REST, SCN7A, SLC16A7, SLC44A3, SNRPE, SNX17, SRF, SUPT6H, TGFB1, TMBIM6, TPH1, TUBGCP4, UBE2N, UBE2S, UBR5, USF1, ZNF350

Column: NIHMS1554664-supplement-Sup_DataSet_4.xlsx-GO_ALS_AB-Unnamed_76
Genes (82): API5, APOA2, ARSB, ATP1A3, B3GNT5, CAPN10, CD40, CDK5RAP3, CENPB, CHRNA1, DCSTAMP, DDX41, DEFA1, DEFA3, DNAJA3, DSN1, DYNC2LI1, EGR2, EIF2AK3, EPCAM, F2RL2, FLCN, FSHB, FYCO1, GHRL, GRB14, H2AC25, HDAC1, HMGCR, HNF1A, HRH2, KCNS2, KCNV1, KLHL11, KLHL40, LRRC26, LRRC8A, LRRK2, MAL, MC1R, MYOCD, NAT10, NCOA1, NHP2, NLRP7, NPY2R, NSD2, OVOL2, PIGM, PLCXD2, PLEKHF1, PPM1B, PRKN, PRMT2, PRR12, PSMC2, PTCH1, RBPJ, RHOU, RNF43, RSPO1, SACM1L, SAE1, SEPSECS, SETD7, SLCO3A1, SMCHD1, SMCR8, SMPD1, SNX9, SOX4, SPP1, SYNE1, SYNE3, TADA3, TEK, TGFB1, TICAM1, TNFAIP3, TUT4, WBP2, ZNF224

Column: NIHMS1554664-supplement-Sup_DataSet_4.xlsx-GO_ALS_AB-Unnamed_77
Genes (81): ABCB6, ADIPOR1, AGO3, AKR1C3, ARHGEF2, ARL3, ATM, ATP7B, AXIN2, BCKDK, CARD8, CD2, CDKAL1, CENPT, CENPU, CLCA2, CNIH2, CXCL8, DDX25, DDX39A, DEFA1B, ENGASE, EPRS1, FKRP, GDF6, GFAP, GIPC1, GJB2, GPC2, GRPEL2, HAVCR2, HCN4, ID4, IGHMBP2, IL12B, IL1B, ITGAV, KCNB1, KCNG4, KCNIP4, KLHDC7A, LCAT, LIN37, LIPC, LRP5, MAPT, NAT1, NLRP7, NOP53, NOTCH2, NPC2, NPEPPS, NPHP3, ORC1, OTUB1, PAQR9, PDE4D, PI4KB, PIP4K2C, PPARGC1A, PRKAR1A, PRKCG, PRKN, PTN, RNF146, RPL13A, SEC14L1, SF3A3, SLA2, SLC25A20, SLC6A1, SOCS4, SORL1, ST8SIA3, TCF15, TFB2M, TIMP4, TNRC18, TRIM37, VPS25, WDTC1

Column: NIHMS1554664-supplement-Sup_DataSet_4.xlsx-GO_ALS_AB-Unnamed_78
Genes (79): ABCG1, ADNP, AHNAK, ALPL, APOD, ARF1, ASPG, BHLHE40, CACNA1A, CALHM2, CAV1, CD36, CERS6, CH25H, CHEK1, CNGB3, CNN3, CRHR1, CRTC1, CTCF, DECR1, DNMT3B, DPY30, ERFE, FBXL5, FFAR3, GAS2L3, GBA1, GPATCH11, GPD1, GRB2, HAX1, HELT, HSPA2, IGFBP6, ITGB1BP1, KCNJ11, KMT5B, LALBA, LBP, LRFN1, LRP1, MRPL51, MTA1, MUC5AC, NDFIP1, NHERF1, NODAL, NPM1, PAX8, PDGFRB, PIK3R2, PIK3R4, PKD1L1, PLA2G2F, PLAGL2, PLIN5, PML, PPIL3, PRKACB, REEP2, RELA, RNF167, ROCK2, ROR2, SEC24C, SHARPIN, SRPRA, STC2, TMED3, TMEM59, TMEM67, TNIP2, TNNI1, TP53, TRMO, UBE3A, WTAP, XPO5

Column: NIHMS1554664-supplement-Sup_DataSet_4.xlsx-GO_ALS_AB-Unnamed_79
Genes (78): ACD, ADORA2A, ANO3, ANPEP, ANXA1, AQP1, ARMC7, ASPNAT, ATG4B, BCL6, BGLAP, BUD31, C10orf120, CCT2, CD3G, CLIC6, CLU, CXCL8, CXCR2, CYP11A1, DDR2, ESR1, ESRRG, ETS1, FOXA2, GLI3, GPR21, GSR, H3C13, HES1, HEXD, IRF3, IRF8, ITGAV, KCNS3, KNG1, KNSTRN, LACRT, LEP, LRRC19, MAP1LC3B, MEPCE, MTOR, NAA16, NAA40, NARS2, NECTIN2, NRXN1, NUP153, OR13F1, PEX12, PI4KA, PIK3R1, PLA2G6, PMAIP1, POGLUT3, PPARGC1A, PRMT9, PTBP2, PTK6, RAB17, RBPMS, RNF138, RSPO1, RWDD1, S100A1, SMPD1, SOD1, SPC25, SRP9, SV2A, TAMM41, TGFB3, TMEM9, TRIP12, UBE2B, VASN, WNT2

Column: NIHMS1554664-supplement-Sup_DataSet_4.xlsx-GO_ALS_AB-Unnamed_80
Genes (75): A1CF, ABCC4, ACE, AKT1, ALKBH8, ANGPT4, ANXA6, BCHE, BLOC1S1, CACNG8, CCK, CDK4, CENPH, CLTC, COL27A1, COL3A1, DECR2, DPM3, ECE1, ENG, FFAR2, FLCN, GHSR, GLIS2, GOLGA2, GPR68, GRIN2C, GUSB, HIPK3, HNF1A, HNRNPC, HSP90B1, IFITM3, IKZF3, ING4, INS, IRS1, KAT5, KCNMB3, KLHL33, LCN12, MDFIC, MIS18BP1, MTRF1L, MYL3, NPPC, NUP85, OGG1, OSBPL1A, PAK1, PCGF3, PLD4, RAB5A, RNF111, RNF112, RPS23, RPS27A, SALL1, SAMTOR, SARS2, SCRIB, SEC61B, SH3PXD2B, SMURF2, SOCS3, TAX1BP1, TGFB3, TRAF3, TRIM32, TTYH2, UBAC2, UBB, UMPS, VASP, WNT10B

Column: NIHMS1554664-supplement-Sup_DataSet_4.xlsx-GO_ALS_AB-Unnamed_81
Genes (74): ABCA2, ABHD17A, ANKS1B, ATP1B1, ATP6V1G3, BCDIN3D, CA4, CACNA1A, CAV3, CD274, CNNM1, DGKQ, EDNRB, FCN3, FFAR1, FGG, FLRT2, FOXM1, FUCA1, GLB1, GRM7, HAND2, HCK, HNRNPU, HTR1B, HTRA3, IL1B, INHBB, IRS2, ITSN2, KAT8, KCND3, LDLR, MED4, METTL2B, MMP24, MRPL18, NOD1, NPC1, PCSK9, PDIA3, PEF1, PLAAT3, PLXNA1, PPIB, PRKN, QTRT2, RFTN1, RNF20, RPS26, RPS3A, SCAP, SERAC1, SGO1, SHANK1, SIX1, SLC1A7, SQSTM1, SSB, STX12, STX6, SUFU, SUPT16H, TADA2B, TIMM44, TPGS1, TRIM6, UBQLN1, UGT1A1, USP47, WNT5A, WSB1, WTIP, ZNF451

Column: NIHMS1554664-supplement-Sup_DataSet_4.xlsx-GO_ALS_AB-Unnamed_82
Genes (74): ADORA1, AGAP2, AHCTF1, ANXA2, ARNT, ATF3, BCL11B, BUD31, CASC3, CASQ1, CDC45, CHMP1A, CLCN2, CLPX, COG3, COL7A1, CPN1, CYP4F2, DLG4, DUSP16, EML4, ENPP7, FGB, GAA, GHRL, GP1BA, HIP1R, HNRNPD, HTR2A, IL6, INSIG1, INSR, LRP1, MACF1, MDM2, MEX3C, MRPL4, MSX1, NAA20, NCOR2, NEK4, NEXN, NR1D1, OIP5, OSBPL9, OXSR1, PAXIP1, PFKFB3, PIK3R1, PLXNA4, PPA2, PROCA1, RANBP3L, RBBP6, RPL7, RPS12, RPS29, RPS6KB1, SEC16B, SENP6, SHANK2, SOD1, STK39, SYMPK, TNFAIP1, TNIP1, TNKS, TRIM5, TRMT10B, TRMT44, TRPM2, UBE2L3, UGT1A8, YIF1B

Column: NIHMS1554664-supplement-Sup_DataSet_4.xlsx-GO_ALS_AB-Unnamed_83
Genes (70): ADORA1, AGT, ANKRD17, APP, ASPNAT, BMP10, BRD8, CALM2, CBX5, CCL11, CDKN1B, CFDP1, DDX5, ETFB, FGF9, FIBP, FLOT2, FOXC2, GCG, GSN, HARS2, HOXD3, IL10, INPP5E, JUP, KCNA5, KCNH6, KLHDC8B, KPNB1, LMAN2, LRRC38, MACROD2, MAP1B, MDM2, NAAA, NBN, NMI, NSD1, PAFAH1B2, PAICS, PAOX, PCID2, PHF2, PPARA, PSEN2, RNF139, RPS28, RPUSD3, SCG5, SHISA7, SKI, SLC10A2, SOCS1, SRPRB, ST6GALNAC3, TAF6, TCP1, TFCP2L1, TMCO1, TNN, TOR1B, TUBG1, UBE2D3, UCMA, UCN, USF1, VAMP8, WARS1, XIRP2, ZNRF3

Column: NIHMS1554664-supplement-Sup_DataSet_4.xlsx-GO_ALS_AB-Unnamed_84
Genes (71): A3GALT2, ADIPOR1, ADORA2A, AGRN, ASPSCR1, AUTS2, BBS4, BCAT2, BDKRB2, BGLAP, BMP10, BOD1, BUB3, CCR2, CD274, CEBPB, CHAF1A, CNOT6, CNTN2, CYP4A11, DAB2IP, DCTN6, DLG4, DNAJB2, DPP10, ELAC1, EVA1A, EZH2, FLT1, GDF9, GPR55, GPS2, HAP1, HEYL, HMGA2, HOXD13, HTRA2, INKA1, KCNH1, KCNT2, KLHL2, KLHL32, LBR, MACROH2A1, MANEA, MCRS1, METTL17, MYO1C, NELL1, NUP88, PAEP, PAK1, PEDS1-UBE2V1, PGAP2, PPP1R9B, PTPN6, RHBG, RPS27A, RTN4, RUVBL1, SCN1A, SLC51A, SNORC, SNX9, TOP2A, TOR1A, TRIB1, TRPM4, WAC, WDR4, XPO7

Column: NIHMS1554664-supplement-Sup_DataSet_4.xlsx-GO_ALS_AB-Unnamed_85
Genes (68): ADAR, AHSP, ALG10B, ANO1, AQP10, ARAP1, ATP6V0D1, BMP8A, BNIP3, CCNA2, CHRM1, CHRM3, CITED2, CLTA, COL1A1, CTDNEP1, CTU1, DGKQ, FAU, FN1, FOXA1, GCDH, GRM2, HAUS6, HPSE2, IFT74, IGFBP2, IGFBP5, IGFBPL1, ILK, KAT2B, KLHL17, KMT5C, LDLR, LMOD1, LRP1, LRRC52, MAPK3, METTL3, MTMR12, MYD88, NUDT15, PAK4, PDSS2, PIGP, PINK1, PLA2G2C, POLR3F, PPP2CB, PPP2R5D, RNF114, RTN4RL2, SCN5A, SFRP4, SHISA6, SKA1, SUPT3H, SYT11, TARS1, TGFB1I1, THOC6, TIRAP, TJAP1, TMBIM1, TMED10, TRIM2, TRPC1, YWHAE

Column: NIHMS1554664-supplement-Sup_DataSet_4.xlsx-GO_ALS_AB-Unnamed_86
Genes (69): APOE, ARHGEF16, ARL2BP, BUB1B, CCNB1, CCT5, CHP1, CHRM3, CLN3, COL4A1, CORIN, CYP39A1, DCAF1, DCUN1D3, DND1, DSTYK, DUSP22, ETHE1, FBXW7, GABRG1, GPNMB, HPSE, IFIT5, IGFBP5, IL10, ILK, KANSL3, KCNA3, KRAS, MACROH2A2, MCM4, MED1, METTL3, MYOZ3, NPY5R, NR0B2, NUDCD2, NUP210, OPTN, PAM, PAXBP1, PIK3R4, PIP4K2A, PLA2G2A, PLA2G4F, PROC, RAB30, RBCK1, RBM15, RELA, RELN, RFLNB, SLC26A1, SMAD3, SSBP4, STAU1, SUPT6H, TAOK2, TARS2, TBL1XR1, TLR2, TRAPPC12, TRIM14, TRMT61A, UFSP2, ULK1, WDR5, XRN1, ZBTB7B

Column: NIHMS1554664-supplement-Sup_DataSet_4.xlsx-GO_ALS_AB-Unnamed_87
Genes (68): ABTB2, ADCY9, ALAD, APOC1, ATP1A1, BICD1, CAMK2D, CASP1, CSK, CTBP1, DAB2IP, DCLK1, DGKQ, DNAJB1, DNM3, DOT1L, ERLIN2, FBXL12, FFAR2, FNBP1L, GABRA6, GATA5, GCG, GLYATL3, GM2A, HSPA6, HUS1, ID2, IRAK2, KCNA2, KLHL5, KMT2D, MPHOSPH8, NNT, NODAL, PER2, PHB1, PLA2G1B, PLA2G2E, PLCG2, PMPCB, PPARGC1A, PRKAR1B, RAB17, RAB37, RAC1, RAN, RBPJ, RIGI, RNF220, RNF41, RPS15, S100A13, SCN3B, SEC13, SETD1A, SLC41A1, SYK, TFB2M, THRSP, TIMM8B, TMEM33, TPRKB, TRAF6, USF3, WDR77, WNT6, WT1

Column: NIHMS1554664-supplement-Sup_DataSet_4.xlsx-GO_ALS_AB-Unnamed_88
Genes (69): ABHD6, ACADM, ANK2, AURKC, AVPR1A, CCND1, CERS1, CHTOP, COLQ, CPAP, CPT1B, DDX25, DNAJC13, DNM3, DTX4, DYNC1I1, EHD4, EIF5A, FBXL16, FFAR1, GAL3ST4, GLRA1, GOLGB1, GPD1L, GRK4, HMGCR, IFIH1, IGFBP5, IL33, IL6, ING2, JAM3, KCNJ10, LPL, LRP4, LRRC66, MIB2, MTHFR, MX1, NFATC1, NFE2L2, OGDH, OSBPL2, PAK1, PDGFA, PIK3R1, PRKCI, PROC, PTPN22, PUS10, RAN, RGMA, SCARB2, SMARCB1, SMC2, SNAP25, SPACA4, SUFU, SYNPO2L, TM9SF2, TMEM198, TOMM20, TPM4, TRMT10A, TRPC4, VLDLR, VTI1A, WNT7B, ZCCHC4

Column: NIHMS1554664-supplement-Sup_DataSet_4.xlsx-GO_ALS_AB-Unnamed_89
Genes (69): ADAM17, ANAPC13, ANO7, ARHGAP32, AXIN2, BAG3, BARX1, BMAL1, CABIN1, CALR, CAV3, COL27A1, CSF3, DCTN3, FARS2, GGA3, GLRA1, GPX7, GRIK2, HAUS1, HMGCL, HTATIP2, IDI2, IL21, ILK, INCA1, IRF3, KCNG2, KLF15, LOXL3, LRRK2, MAN1B1, MDK, MIF, MPPE1, MSH6, NAA80, NOLC1, NPNT, NPR2, NR1H2, NRSN2, NTRK1, NUMB, NXT1, PASK, PCMTD1, PDE4D, PGAP1, PHETA1, PLAAT3, PPP2R1A, PROCA1, PRPF19, RGMB, RIPK2, RSAD2, SORL1, SSBP1, TBX6, TP53, TRPC4, TYW5, UBE2N, USP8, VAMP2, WWP2, ZBTB7B, ZNF276

Column: NIHMS1554664-supplement-Sup_DataSet_4.xlsx-GO_ALS_AB-Unnamed_90
Genes (68): ADAR, ADORA2A, AGPAT5, AKT1, AP5S1, ATRAID, BDKRB2, BTBD18, CACYBP, CDC16, CDKAL1, DARS1, DNAJB8, ETS1, ETV5, FAM53B, FBXO22, GABRR1, GBA1, GMFB, GRP, HES5, HHEX, HIBADH, HIRA, KDM4C, KNL1, LRG1, METTL15, NPNT, NUMB, OC90, P2RX4, PCSK2, PIGN, PLCB1, PLD6, PMF1, POLE4, PPP2CA, PPP3CA, PTGES3, PUM1, QSOX1, RASSF3, RBM47, RNF141, RPS6KA1, RPS6KA4, SCARB2, SCN2B, SERPINA12, SFRP1, SLC9A4, SLCO1B1, SMAD3, STARD3, STXBP5, SUV39H2, TBK1, TM7SF2, TOMM70, TRIM16, TRIM37, UVRAG, XPO4, YIF1A, ZPR1

Column: NIHMS1554664-supplement-Sup_DataSet_4.xlsx-GO_ALS_AB-Unnamed_91
Genes (65): ACVRL1, APOA1, BBS12, BECN1, C5AR2, CDK5RAP3, CENPO, CHID1, CHRNA6, CNIH2, CSNK1D, DBNL, DYRK1B, EDEM3, EGF, ELP6, ENPP7, FARSB, GARS1, GFI1, GGPS1, GTF3C5, HYAL3, INHBC, INKA2, ITGB3, ITPR1, KCNE1, KCNV1, KDM3A, KLC1, LDHA, LMO2, LRWD1, MACROH2A1, MTNR1B, NEIL2, NUP98, PATZ1, PI4K2A, PLA2G4F, PLOD2, PPARG, PRDM2, PRKCB, PRKD1, PSAP, RABGEF1, RAMAC, SETX, SHOX2, SLC5A8, SMURF1, SQSTM1, SRRM1, SULF2, TMCO1, TPM4, TRPM4, UBE2V1, UBE4A, UBE4B, UBQLN1, USF1, VDR

Column: NIHMS1554664-supplement-Sup_DataSet_4.xlsx-GO_ALS_AB-Unnamed_92
Genes (64): ABHD17C, AKT3, ANXA1, ATF2, AXL, CACNA1B, CACNA1C, CAMK1, CELA1, CLOCK, CNOT2, CREB1, EHF, ELOC, FAF1, FBXO3, FGF18, FLRT1, FUCA1, GOLGA7B, GPAA1, GPS2, HAVCR2, IL1RAP, INPP5F, IWS1, KAT2B, KCTD6, LDLRAP1, LRPPRC, MAGOHB, MICU2, MRPL37, MVB12A, NDEL1, NFKB1, NPM1, NSMCE4A, P2RX4, P3H1, PDCD6, PLA2G1B, PLCB1, PRDM10, PRMT2, PTCD1, PTK2, RAB1B, SAMTOR, SAXO1, SIGLEC11, SLC9A9, SMAD2, SOX10, SPC24, SPRED2, SRC, TGFB1, TMEM175, TMTC3, TNIP1, TRIM28, TRPT1, UBE2D2

Column: NIHMS1554664-supplement-Sup_DataSet_4.xlsx-GO_ALS_AB-Unnamed_93
Genes (63): ABI1, AKT1, ANK3, ANKRD1, APOA2, ATXN2, BDKRB2, CANX, CD36, CENPE, CREB1, DUSP16, ELF5, EP300, FGF17, FMN2, GABRB3, HNF1A, HPGDS, IFI16, KCNB1, KCNIP1, KCTD10, KIF3A, KIF5A, LRRTM3, LTV1, MANEAL, MAP7, MARS1, MYL1, NAGA, NOL3, NRARP, NUDT1, PLA2G6, PML, PRKAR2A, PRKN, PTPN2, PYGO2, QTRT2, RPL22, RUVBL2, RWDD1, SERPINC1, SETMAR, SGO2, SRC, STEAP4, SUMO1, TES, TMC2, TNFAIP3, TNKS2, TRH, TRIM5, TYK2, UBE2O, VIRMA, VPS4A, WFS1, WNT10B

Column: NIHMS1554664-supplement-Sup_DataSet_4.xlsx-GO_ALS_AB-Unnamed_94
Genes (63): ABCG1, ADORA2A, ADTRP, AGXT, ANO1, APOA2, ARRB1, CALR, CBLB, CD68, CDC37, CHD5, CHRM5, CLASP2, CNR1, CPSF6, DEF8, DHX9, DNAJB13, ENTPD5, FLNB, FOS, FURIN, GJA1, GLT6D1, GLUL, GOLPH3L, HEYL, HTR3A, HYAL3, ITGB3, KCNA4, LGR4, LMBRD1, MDM2, METTL2B, MGMT, MRPL32, NPNT, NPPC, NSUN4, ONECUT2, PINK1, PPARGC1A, RACK1, RNF8, SCN2B, SCP2D1, SLC22A7, SMC3, SOX11, SP7, SYCP3, TFCP2, TIRAP, TSEN2, TXNDC12, UBE2G1, UCN, USF1, VRK1, WHAMM, ZNF675

Column: NIHMS1554664-supplement-Sup_DataSet_4.xlsx-GO_ALS_AB-Unnamed_95
Genes (62): ADAM10, AMY1C, APEX1, ARG1, ARRB1, ATP8B2, BLK, BMP8A, BRCA2, BZW2, CBX1, CISH, CSNK1D, DAPK1, DNAH3, DPH5, FBXO9, FGFR4, GPM6A, GPS2, IFI16, IL18, IRAK4, JUNB, KCNJ14, KRT8, LEP, LRRC3C, LSS, MCFD2, MEAF6, NAIP, NEU4, NEUROD2, NIPBL, NKX2-8, NOTUM, NR0B2, NUP42, PARK7, PINK1, PPARD, PPP2R1A, QNG1, RCN2, RWDD1, SCN3A, SCNN1G, SLFN13, SNAPC4, SNX6, SRSF9, STAT3, SYT4, SYT5, TANK, TGFB3, TMT1B, TNFRSF11A, TOMM40L, TUBB4B, TWNK

Column: NIHMS1554664-supplement-Sup_DataSet_4.xlsx-GO_ALS_AB-Unnamed_96
Genes (61): ABHD17A, ACTR2, AKT1, ALOX15, APOA1, APOE, ASH1L, ATG10, BACH2, BCL2, CACNA1C, CACNA2D1, CAMP, CCN2, CCN3, CEP43, CHD8, CYGB, DAB2IP, DBNL, ERRFI1, FBXO44, FDPS, FXYD2, GDF3, GTF3C6, HEXA, HOXB3, HTT, IRS1, IST1, JAK3, KCNK4, KIF2B, KLHL21, LMOD2, LYST, MAD2L1, MAP3K3, MDFI, MYH10, NAB2, NOAZFP, NR2E1, NSD1, OTOG, P3H4, PITRM1, PLCD1, RELCH, RPS6KA1, RSL1D1, SLC9A4, SRSF1, SRSF10, SRSF3, TRMT10B, TSLIG3B, TTYH1, UBE2J2, VEZF1

Column: NIHMS1554664-supplement-Sup_DataSet_4.xlsx-GO_ALS_AB-Unnamed_97
Genes (60): ACP6, ANO4, ARRB1, AZIN2, BACH2, BRD7, CASQ2, CAV1, CAV3, CLCA2, CLN3, CLN8, CNPY3, EPHA2, FBXL4, FDXR, FOXO3, GAR1, GATA4, GATM, GHR, HES5, HTRA1, ID4, ITGB2, KCNG4, KIF1A, LNPK, MAN2A2, NIBAN2, OTOA, OXTR, P3H4, PARK7, PCSK9, PIGY, PLA2G2C, POSTN, PRDM2, PRKCA, REC8, RNF122, RPS25, RPUSD4, SLCO1B1, SMAD3, SMN1, SRF, SUGT1, SYT5, TEKT4, TFAM, TMCC1, TNFSF11, TRIM13, TRMT44, UBA52, USP8, VCAM1, WDR33

Column: NIHMS1554664-supplement-Sup_DataSet_4.xlsx-GO_ALS_AB-Unnamed_98
Genes (58): ABAT, ACOX1, ASH1L, BMPR2, BRD4, CAMK1, CCT3, CDS1, CEBPB, CLSTN3, CTH, CTSK, DAB2IP, FAM111A, FASTKD2, GABRA2, GHRL, GM2A, HNF1A, HSPA9, IGF2, IRF4, JUP, KCNB2, KMT5B, LDLR, LOX, LRP5, LY96, MAP1S, MET, METTL18, METTL3, MYC, NKX3-1, NPPC, PIK3CA, PLA2G4E, PLIN5, PPIF, PTK2, PTPN22, RBP4, RELA, RNF130, RPN2, RPUSD3, SCNN1B, SKA3, SLC40A1, SPG7, SPP1, TMED9, TMF1, TXN, UBE2V1, VEGFA, VSX1

Column: NIHMS1554664-supplement-Sup_DataSet_4.xlsx-GO_ALS_AB-Unnamed_99
Genes (57): ADORA1, ANAPC16, ANK2, ATP2B2, C1QBP, CCT8L2, CD36, CDK19, CPT1C, DDB2, DMRT1, ECRG4, ERBIN, FOXO3, GADD45A, GALR2, GCM2, HADH, ITGB3BP, KCNE4, LEFTY1, MAP9, MTMR14, MTTP, NCBP1, NUP98, OTUB1, P4HB, PDPK1, PLA2G2A, PLA2G6, PRKAA2, PSAP, PTPN22, RIPK1, RLF, RPL26, RSPO3, SIL1, SKP1, SNCA, SPARC, STAT3, TCAP, TESK1, TMCO6, TNFSF12, TRIM8, TRMT112, TRPM4, TRUB1, UBAP2, WDR4, YIPF2, YWHAG, ZHX3, ZMYND8

Column: NIHMS1554664-supplement-Sup_DataSet_4.xlsx-GO_ALS_AB-Unnamed_100
Genes (58): ADCY5, ANO7, ANP32B, ARRB2, CACNA1D, CEBPA, CENPN, CHP1, CHRM5, CLIC4, CTNNB1, DAP, DZIP3, EGFR, EIF2B2, FNBP1L, FOS, FOXD1, GCM1, GRID2, HTR1B, IFNB1, KCNH8, KIF2C, KY, MAN1A2, MRPL27, MZB1, NEURL1, NFATC2, NR3C1, NUP155, OLFM1, P4HA1, PEX19, PIANP, PIP4K2C, PLA2G2E, POLR3K, PPP1R15B, PPP3CA, PTGES3, RAB11FIP4, RBBP5, REEP3, RGS4, RNF138, RPUSD2, SERPINA12, SETD2, SH3PXD2B, TGFB3, TGFBR2, TLR2, TRIM23, VIP, VTCN1, WNT1

Column: NIHMS1554664-supplement-Sup_DataSet_4.xlsx-GO_ALS_AB-Unnamed_101
Genes (56): ADNP, AGT, ASS1, ASXL1, BCL6, BMP4, C10orf71, CLIC3, COL21A1, CSF3, CTDSPL2, CYP4F2, DDX60, DR1, ECSCR, FABP1, FZD5, GBP1, GNA12, GPD1, GRIA4, HAND1, HMGB1, IDE, IDH1, IL18, INSR, KCNQ3, LIPC, LIPI, LRRC59, MINK1, MRPS14, MYD88, NAP1L4, NDEL1, NUF2, NUP107, OGA, PARS2, PDX1, RNF207, SEC16A, SETD5, SHMT2, SIX3, SKA3, SLC39A5, SOX11, SPON2, TAS1R1, TBC1D5, TPP2, TRMT61A, UBE3A, YWHAQ

Column: NIHMS1554664-supplement-Sup_DataSet_4.xlsx-GO_ALS_AB-Unnamed_102
Genes (56): ACAA2, ADAM8, ADAMTS13, ADORA1, ALKBH3, BARD1, BCHE, BCL2, CASP3, CD55, CENPV, CEP295, CHRNB1, DNTTIP1, EFNB3, EGFR, FAM20C, FBXO21, GRPEL1, HAVCR2, HIKESHI, HORMAD1, ING2, KCNC3, KCNE2, KCNH7, KMT2A, KPNA1, LEF1, MCM3, MED1, NAGA, NPFF, OLA1, PARP9, PET100, PLCG2, PLEC, RAB4A, RBSN, RELA, RNF7, SCN3A, SERP1, SETD3, SH3GL1, SLC12A6, SLC51B, TNFAIP3, TOR1A, TRIB1, TYW3, WNT1, WNT5A, ZHX3, ZNF706

Column: NIHMS1554664-supplement-Sup_DataSet_4.xlsx-GO_ALS_AB-Unnamed_103
Genes (56): AADAT, ADCY5, ADCYAP1, ADRA1A, ALAD, BMP2, BMP4, BNIP3, CACNA2D1, CACNG8, CALR3, CBLB, CCR5, CCT2, CHCHD4, CITED2, COPS5, CTCF, CTNNBIP1, CYP4A11, DCTN5, ECT2, ETV6, FBXL8, FBXO28, FOXP1, GPR149, ID4, IL18R1, IL21, KCNS3, KIF3A, LAMTOR1, LRRC26, LRRC51, MAP2K6, MFSD2A, MVD, MYB, MYL11, MYO18A, NEU4, NPR2, PLA2G4B, PRR5L, PTH, PUS10, RHCG, RNF8, SIN3A, SLCO2B1, SSB, TRUB2, UBE2B, USP8, VPS25

Column: NIHMS1554664-supplement-Sup_DataSet_4.xlsx-GO_ALS_AB-Unnamed_104
Genes (55): ADRA2A, ANK3, BANF1, BOK, C3, CACNA1A, CALM3, CAV3, CBLB, CCK, CCT7, CLDN3, CLMP, EEF2KMT, FANCD2, GJA1, HEXA, IL18RAP, IRS1, ITGB1BP1, KCNH1, KCNIP4, KCNMB3, KLHL18, LMO7, MAP1B, MYOCD, NDFIP1, NLRP3, NUP54, OC90, PDHX, PDPK1, PLK1, PRKCI, PRMT3, RELA, RPL21, SDR16C5, SERPINA1, SLC14A1, SLC26A2, SMARCC1, SOAT2, STRA6, TACR1, TBX2, THRA, TMEM64, TMOD3, TOX3, TTK, TYW5, URM1, VTN

Column: NIHMS1554664-supplement-Sup_DataSet_4.xlsx-GO_ALS_AB-Unnamed_105
Genes (52): ACO1, AGPAT2, AQP3, ARF1, ARRB2, CAT, CDT1, CLDN17, CYP19A1, CYP7A1, DUS2, DUSP1, DYNC1LI1, F10, F5, FANCL, FBXO11, GANC, GJA1, ID2, IGFBP2, IL2, IL24, IQGAP1, JUN, KCND3, KCNJ11, LLGL1, MDM2, MERTK, NCBP2, NDEL1, NDUFS8, NUP58, PFKL, PLA2G2C, RAD50, RARA, RBL2, RPP14, RPS14, SCN5A, SENP5, SMYD3, SOX2, SPTBN4, STAT5A, STAT5B, TADA3, TP53, TRIB1, VTI1A

Column: NIHMS1554664-supplement-Sup_DataSet_4.xlsx-GO_ALS_AB-Unnamed_106
Genes (54): ABCG5, ANO4, ATF2, BARD1, BCL10, BIRC6, CENPC, COQ5, DAB2, DEFB114, DHX38, DNAJC27, ELP6, ERBB2, FBXW7, FZD5, GJB6, GLUL, GOLGA2, HCRT, HSPH1, INPP5B, JUN, KCNS2, KDM3A, LCMT2, LEP, LRRC8C, MICALL2, MIS12, NFIC, NPM1, PARG, PCSK9, PDE4B, PHF19, PIK3CD, PKP4, PLA2G2A, PPP1R1B, PPP2CA, PRKCB, PRKD1, PROZ, RPS2, SIRT3, SIX1, SLC9A8, TMT1A, TRPS1, TSFM, UBASH3B, VPS4A, ZNF274

Column: NIHMS1554664-supplement-Sup_DataSet_4.xlsx-GO_ALS_AB-Unnamed_107
Genes (54): ACSS3, AHNAK2, AIMP1, AMY1A, ATP1B1, BAIAP2, BARHL2, BCL11B, BOD1, BST1, CAMP, CSNK1D, DNAJB1, ELOVL6, FAM86B1, FASTKD3, FHL2, FMN2, H2AC25, HERC6, IFITM1, IL6, KCNB1, KCNJ3, KEL, KTN1, LCLAT1, LRRC8D, MACROH2A1, MGAT4D, MRPL1, PARP10, PER1, PLA2G2E, PRKACB, PRKCA, RBP4, RELB, RNF19B, RPS15, SEPTIN2, SMAD3, SOCS2, SORT1, STIM1, SUMO1, SUPT7L, TADA2B, TMEM108, TP53, TRAPPC8, TRPM2, TWIST1, YWHAZ

Column: NIHMS1554664-supplement-Sup_DataSet_4.xlsx-GO_ALS_AB-Unnamed_108
Genes (54): ACAD10, ADAM30, AMY2A, BCL11A, BLK, CALR, CANX, CAPN10, CDCA5, CNTNAP2, CSNK1A1, CYP7B1, DDC, DUSP4, EGF, EIF4A3, FOXC2, GRM7, HMGB2, HPX, LRP1, LRRK1, LSM6, MEIS3, METTL15, MTHFR, NBR1, NKX3-1, NPM1, NPPC, PAIP2B, PARK7, PBX1, PELI2, PI4K2A, PIGG, PKD1L1, PMPCA, PPAT, RPS27A, SDC1, SEMA4D, SH3GL1, SH3RF2, SIGMAR1, SIN3A, SLC4A10, SMYD4, SRSF7, TBX19, TM6SF2, TRIM62, TUBA1C, WWP2

Column: NIHMS1554664-supplement-Sup_DataSet_4.xlsx-GO_ALS_AB-Unnamed_109
Genes (54): ALDH2, ATP1A1, BCDIN3D, BUB1, CD81, CLIC6, CNIH2, CTDNEP1, DHCR7, EEF1E1, ERRFI1, FBXO6, GRWD1, HOXD3, IL10, ITGA9, KANSL1, KAT2B, KLHL40, METTL2B, MGAM, MPC2, MTA1, NCAPG2, NOS1AP, NPLOC4, NR1I3, NTRK2, PARK7, PCK1, PPARGC1B, RAMAC, REG3G, RYR1, SCYL1, SLC6A9, SLCO1C1, SORT1, SYK, TARDBP, TEAD1, TEKT1, TMEM165, TRIM62, TRIM72, UBE2N, UBE2Q2, VASN, VGF, VMA12, WNT7B, YWHAB, ZFYVE27, ZNF593

Column: NIHMS1554664-supplement-Sup_DataSet_4.xlsx-GO_ALS_AB-Unnamed_110
Genes (53): ADD3, ANP32B, ANXA2, ARHGAP32, ARHGEF2, ARV1, AXL, C1QTNF12, CAMK2G, CAMKK2, CATSPER1, CDKN1A, CDKN2C, CENPA, CENPX, CSRNP1, DNAJB9, DNAJC2, DUS1L, ENSA, EPC1, FBLL1, FBXO30, FIGLA, GRIN2C, HID1, HOXD9, IL6ST, INS, LPCAT4, MGAM2, MMP14, MRPL51, MRPS7, MYL6B, NBR1, NFASC, NPEPPS, OSBPL1A, PARK7, POLR2D, PSMB6, QNG1, RPSA, SLC26A1, SRSF4, TAF7, TIMP4, TNIP1, TRPV1, VAMP2, WHAMM, ZNF354A

Column: NIHMS1554664-supplement-Sup_DataSet_4.xlsx-GO_ALS_AB-Unnamed_111
Genes (53): ADD3, ANAPC11, ANK2, AQP1, ATG4B, CALU, CCNB2, CLDN19, DPP10, EAF2, EEF1E1, EPHA2, ERG, FIP1L1, GATA2, HDAC1, HOOK3, HOXD13, IL23A, IL33, LEP, LRP4, MAD2L2, MFHAS1, MIF4GD, MKI67, MTRF1L, NF1, NLRP7, NPC1, NUDCD2, ORC2, OSTN, PKN1, PTGDR2, PUSL1, RNF166, RUFY1, SCN8A, SMG7, SNX14, SOCS3, SSBP1, STXBP5L, SUPT4H1, TAF12, TNFAIP3, TOB2, TPCN2, TRAPPC2B, TRMT10B, UBB, WDR5

Column: NIHMS1554664-supplement-Sup_DataSet_4.xlsx-GO_ALS_AB-Unnamed_112
Genes (51): ACE, APOF, CD63, CHEK1, CLN6, CTH, CX3CR1, DEDD, EFHD2, EGR1, EIF4E, ELP5, FAF1, FBXO15, FGF6, GABARAP, GRB2, IFNK, ILDR1, ITGA2, LIN7C, LRRC38, MRPL18, NKD2, NR5A2, NTMT2, ORC4, P2RX4, PMEPA1, PRKAR1B, RNF146, RPL23, RPUSD4, RUVBL2, SCN4B, SIGIRR, SLC6A3, SND1, SORL1, SQSTM1, SRSF11, SSBP2, STARD10, SVIL, TRAPPC12, TRH, TWSG1, UGT1A1, WNT1, YWHAG, ZNHIT1

Column: NIHMS1554664-supplement-Sup_DataSet_4.xlsx-GO_ALS_AB-Unnamed_113
Genes (51): ABR, ALDH5A1, AQP10, ARID1A, BCL2, BMP4, CARTPT, CD164, CLN8, CPNE7, CTDSPL2, DMKN, DNAI2, DRD2, DSN1, DTL, DYNLL2, EGFR, EPHA5, EZH2, FBXL22, FBXL5, GABARAP, GPR21, ID3, IFITM2, IL12A, IPO13, KCNA3, KCNK1, KCNT2, LGR4, METTL6, MRM3, MSGN1, MTBP, MYBL1, NAA50, NEK2, PAK1, PHLDB2, PINK1, PRKD1, PTPN6, ROMO1, RRBP1, SUMF2, TPH1, TRUB1, UPF2, VAMP2

Column: NIHMS1554664-supplement-Sup_DataSet_4.xlsx-GO_ALS_AB-Unnamed_114
Genes (50): APOBR, ARG1, AS3MT, BAG3, BCL2L12, CCAR2, CPSF3, CRHBP, DLG2, DPM3, E2F8, EIF2A, EIF2S2, ERMN, FLI1, GLI3, GRIK2, KCNA2, KCNJ9, KIF20B, KIRREL2, LIAS, LTO1, MRPL2, MYH6, MYO5A, NELFA, NSL1, PLSCR2, PRKCSH, PRKN, PROX1, PTH1R, REN, RPS27A, SLC26A6, SLC26A7, TEAD1, TIRAP, TMBIM1, TNIP2, TRMT112, TRMT61A, TUBB8B, TWIST2, UBB, UBE2B, VEGFA, VEGFB, ZWILCH

Column: NIHMS1554664-supplement-Sup_DataSet_4.xlsx-GO_ALS_AB-Unnamed_115
Genes (50): ABCG8, AGO3, APOE, ARHGAP18, ATP13A2, BECN1, BGLAP, CCN2, CD226, CENPF, CNNM2, CXCL10, DAB2IP, DCTN2, DNAH12, EGFR, ENPP1, FLRT1, FOXA1, GLE1, GPER1, HARS2, HMGN3, IFIT1, ITPR1, KCNG2, LEP, LHX2, LRP5, LRRC52, MARCHF1, MARS1, MIF, MUC1, MYL4, NAA60, NOC2L, NSUN6, PLA2G6, POU4F1, PTPN14, RBP4, RXRA, SCYL2, SUN1, TCAF2, TEX12, TRIM32, TRMT10C, TTK

Column: NIHMS1554664-supplement-Sup_DataSet_4.xlsx-GO_ALS_AB-Unnamed_116
Genes (50): ABCA12, AREL1, ATG14, CACNA1C, CANX, CDO1, CEBPA, CEBPG, CHRNA7, CKAP5, CRH, CTU2, CXCL8, DGAT1, EGFR, ELF3, FOXO3, GABRG1, GHR, HRC, HSPA4, HSPA9, IFITM1, INMT, INSIG1, ITM2B, LIN7C, LRRC10, LRRK2, MARCHF6, MYO1C, NCOR2, NUP43, OC90, PDX1, RAD9B, RPA2, RWDD3, SCRIB, SLC31A1, TLE4, TMEM65, TNFAIP3, TRAP1, TTLL11, UBC, UHMK1, URM1, VPS11, YWHAZ

Column: NIHMS1554664-supplement-Sup_DataSet_4.xlsx-GO_ALS_AB-Unnamed_117
Genes (48): ADAM8, ARID5A, BNIP3, CACNB2, CD14, CENPS, CES1, CLEC5A, COL5A1, CTSV, DLG5, DUS2, ENY2, EPO, GABPA, GRIK2, HBEGF, HHEX, IHH, ISG15, KCNA4, KDM4C, KLHL29, LAMA5, METTL16, MRPS27, NCAPD3, NOC2L, NPEPPS, NSUN3, OPA1, PIGP, PIN1, RAC1, REEP3, RPS21, SGK1, SH3GLB2, SKP2, SPP1, ST14, STAG1, STYXL2, SYBU, TMF1, TUBB6, TWIST1, UBQLN4

Column: NIHMS1554664-supplement-Sup_DataSet_4.xlsx-GO_ALS_AB-Unnamed_118
Genes (47): ABHD17C, ADORA2A, AGXT2, APRT, ASS1, AURKB, BAG5, BATF, CCN3, CDK5R1, CENPU, CLK4, CMTR2, CRY2, DCLRE1B, EIF2AK3, EPS8, GABRG3, GATA3, GLUD1, HAND2, HSD11B2, HTT, IRS2, JAM3, JUND, KBTBD7, KCNK5, KLHL3, MATN3, MRPS12, NOS1AP, NR4A3, OTULIN, PAX5, PLCB3, PLSCR1, POP5, RANBP2, RPS7, SLC10A4, SLC22A8, SREBF2, TAF1L, TRIM32, VPS28, WRAP53

Column: NIHMS1554664-supplement-Sup_DataSet_4.xlsx-GO_ALS_AB-Unnamed_119
Genes (47): AGXT, ALDOA, ASS1, AVPR1A, CEBPB, CPEB1, DISP3, DNMT3A, DRD2, EGR2, ELK4, ELOF1, ENAM, GBP5, GPATCH11, HES5, IL15, ITK, KCNJ14, KCNV1, KHDRBS1, LCMT2, MXI1, NOP10, NR3C1, NUMA1, NUP205, PIP5K1C, PIWIL2, PLEKHF1, PRKRIP1, PSMC2, RARA, RNF170, RNF217, SKA2, SLC10A6, SLC22A9, SLC2A4, SMC3, SMN2, SPOCK1, TGFB3, TP53, TUBAL3, VPS45, ZP3

Column: NIHMS1554664-supplement-Sup_DataSet_4.xlsx-GO_ALS_AB-Unnamed_120
Genes (47): ABAT, ADRA2A, ANK3, AURKB, BCDIN3D, CACNB4, CARTPT, CEP131, EEF1AKMT3, FYTTD1, GPAM, GRIN2C, HELLS, HOMER1, IFNA2, KIF13A, KRAS, KRT33B, LRRC4, LY96, MEN1, MUS81, MYL5, PCCB, PLA2G2A, PLPP6, PRKCB, PUSL1, QRSL1, RPL38, SCN3B, SFRP5, SHPRH, SIDT2, SMG1, SNCA, SPC25, SS18L1, TFAM, THBS4, TRIM6, TRPV6, TTLL7, VAMP2, WWP2, ZBTB7B, ZNF335

Column: NIHMS1554664-supplement-Sup_DataSet_4.xlsx-GO_ALS_AB-Unnamed_121
Genes (47): ADRA2A, ANK3, AQP7, ASCL2, ASTL, BMPR1B, CATSPER2, CCDC66, CDKN2A, CENPH, COL4A2, CTR9, DDX19B, ELP5, ETS1, FBLL1, GOT1, GRM1, HABP4, HNRNPA2B1, IER2, IL12B, KANSL1, KCNK4, KIAA0319, KLHL41, KNTC1, LCAT, MAFK, METTL8, MRPL3, MSX2, MYD88, NDEL1, PDZRN3, PIK3AP1, PLSCR1, PMAIP1, PRKDC, PYHIN1, SERPINF1, SLC22A3, SNX6, TNFRSF11B, TOMM20, TWF1, UBTF

Column: NIHMS1554664-supplement-Sup_DataSet_4.xlsx-GO_ALS_AB-Unnamed_122
Genes (47): ADA, ADAT2, ANKLE1, ANXA3, AQP3, ARHGEF25, BAG3, CDKN1C, CEBPA, CGA, CHRNA6, CIMAP1D, COLEC12, CPN1, CTCFL, DDC, DGUOK, DST, EGR2, FBXO10, HARS1, IKZF3, ITPR1, LYN, NCOA6, NOS3, NRGN, NUP43, POGLUT2, PRLR, PRMT6, RARA, RELA, RIPK1, RNF2, RPL4, RYR1, SCN5A, SIRT3, SMARCA5, STIM1, SUMO3, TIPARP, TMEM170A, TNFSF18, TRIM37, ZP3

Column: NIHMS1554664-supplement-Sup_DataSet_4.xlsx-GO_ALS_AB-Unnamed_123
Genes (45): APOE, CACNA1A, CACNA1C, CAST, CBX1, CENPL, CNTN2, CRH, CTHRC1, DACT1, DDX39A, DUSP1, ELF5, FCER1G, FIGN, GABRB3, GMEB1, GOLGA2, GOLM1, GPX3, GRIA1, HSF1, LRSAM1, MARVELD2, MB, MYH4, NDUFS7, PCBP2, PDZK1, PLA2G2E, PPP2CA, PTCD3, RBBP6, SCN11A, SORL1, SYCP2L, TAF12, TERF2, TRIB1, TRPM2, TSEN34, U2AF1, USP17L2, USP22, YRDC

Column: NIHMS1554664-supplement-Sup_DataSet_4.xlsx-GO_ALS_AB-Unnamed_124
Genes (44): ACADL, ADARB1, AGAP2, AHCYL1, ATF3, CAMTA2, CASP9, CCNB2, CHTOP, CSE1L, DCSTAMP, DNAJC13, ELANE, FGF1, HNRNPU, HTR3A, KCNJ16, KLHL7, KMT2B, LIPI, LRRC26, MLLT1, OPA1, PER2, PGLYRP3, PPP1CC, PSD3, PSMC3, QARS1, RDH5, RILP, RTP1, SAE1, SIRT5, SKA2, SLC25A4, SLC5A12, TCP10L, TEX14, TLR1, TNFSF11, TRPM2, UBC, UFM1

Column: NIHMS1554664-supplement-Sup_DataSet_4.xlsx-GO_ALS_AB-Unnamed_125
Genes (43): AHCTF1, ATP8A2, AZIN2, BAG5, BPIFA1, CAPN10, CEBPA, CEP85, CLP1, CLU, CPEB1, CPSF4, DISP1, FMNL2, G6PC2, GABRA5, ITGB2, KIF18A, LAMTOR1, MRPL19, MTA1, NEUROD1, NPR1, NR2C1, NUDT16, OS9, PDGFRB, PHF2, PIK3R4, RNF144A, SCNN1G, SMARCD2, SOX4, SYK, TIAM1, TLR6, TOMM5, TRIM24, UNK, USP8, VPS37C, WNT10A, XPO5

Column: NIHMS1554664-supplement-Sup_DataSet_4.xlsx-GO_ALS_AB-Unnamed_126
Genes (42): ADRA2A, ADSL, ARIH1, CDK5R1, CDKN1A, CFDP1, CHAMP1, COPS5, CRY2, DDX5, EIF5A, FAR1, FBXO4, GLS, GMFG, GPATCH3, GTF3C4, HOOK3, HRG, KCNH1, KL, KLF15, LAMC1, METTL6, NKX2-8, NLRP12, PDS5A, PEDS1-UBE2V1, PFKM, PROM2, PRPF8, RP1L1, S100A1, SCN9A, SHISA7, SORCS3, SPPL2A, STIM1, TPP1, TRMT112, U2AF1L4, WASF2

Column: NIHMS1554664-supplement-Sup_DataSet_4.xlsx-GO_ALS_AB-Unnamed_127
Genes (42): AQP1, ARK2N, ATXN1, BUB3, CKAP4, CLCN1, COG7, CTU2, DAP3, DNAH2, DRD5, FCRL3, GHSR, GJA1, GPAA1, HES1, HEYL, HSPE1, IFT54, IL1B, KAT2A, KRAS, LRIF1, MC4R, MPC2, MTX3, NPTN, PSEN2, QTRT1, RNF114, S100A11, SCARB2, SERPINB12, SH3BP5, SLC2A13, SLC7A7, SPOUT1, SRSF1, SRSF2, TRAF6, TRIM25, TTYH1

Column: NIHMS1554664-supplement-Sup_DataSet_4.xlsx-GO_ALS_AB-Unnamed_128
Genes (41): APOBEC3G, BMAL1, BTBD17, CBLB, CENPW, CLDN8, CREBRF, DALRD3, DDIT3, DRD3, EZH1, GOLPH3L, GREM1, IGHMBP2, IL10, IL6, KCNG4, LRP8, LRRC14, LRRC4B, MED1, MRPL37, NR4A1, NUP153, NXF1, PIPOX, PLCG2, PML, PRKCA, RNF2, RYR1, S1PR1, SEPTIN7, SEPTIN9, SH3TC2, SKA1, SLC4A10, SMAD3, TRIM36, UBA2, YWHAZ

Column: NIHMS1554664-supplement-Sup_DataSet_4.xlsx-GO_ALS_AB-Unnamed_129
Genes (41): ADAMTS7, ANAPC1, ARF1, AXL, BMP4, BMP6, CARD16, CAT, CBX3, CHRNG, DCTN1, DEFB114, DGKI, DPH2, EIF2S1, FAM110C, FPGS, FURIN, GPR83, HDAC5, HNRNPK, INPP5F, KCNMB3, MAGOH, MEGF11, NEUROD6, NIFK, NSUN3, NSUN6, PARK7, PGLYRP2, PHB1, PRDM7, RAB5A, RBCK1, RPS17, SCNN1B, SLC16A1, TMED10, TTL, VPS25

Column: NIHMS1554664-supplement-Sup_DataSet_4.xlsx-GO_ALS_AB-Unnamed_130
Genes (41): ARL6IP1, BOD1L2, CABP1, CLIC4, CNEP1R1, CTNNB1, FBXL12, FBXO22, HNRNPA2B1, HNRNPK, KCNK3, KIF18B, LARS1, LDLRAP1, LOXL2, MAPKAPK2, MCU, MECR, NR5A1, NUP35, NUP85, NUS1, PDE4B, PMEPA1, PPP1R1B, RPL35A, RPP25, SCN8A, SH3GL3, SNCA, STXBP5L, SUPT6H, TMIGD3, TRIM13, TRIP12, TRMT9B, TTN, UGGT1, YEATS4, YWHAB, ZAP70

Column: NIHMS1554664-supplement-Sup_DataSet_4.xlsx-GO_ALS_AB-Unnamed_131
Genes (40): ABCA5, ATP5PB, CDKN1A, CLIC3, CLSTN2, CNNM4, CTSS, DPH6, EFEMP1, FARSA, FBXL18, GOLGA2, GPS2, HSF1, IL1B, IWS1, KCND3, KDM4B, KRT6A, LRRC8B, MAPT, MBD2, MTSS1, MYO10, NSMCE2, OTX2, PHF12, PIK3R1, PINX1, RBPJ, RILP, RWDD3, SACM1L, SLCO2B1, SRPRA, TIAM1, TOR1B, UBR4, VPS53, ZWINT
